Paper: PMC5014577
Source: Rummagene, which extracts columns of genes from supplementary tables. Genes are given as human symbols even where the study used another organism, and not in the table's order.

Column: NIHMS763110-supplement-11.xls-soulier_HOXA_Gene_stat-Unnamed_1
Caption: et al.,6 confirming that HOXA-deregulated T-ALL is enriched for MLL-R and AF10-R (Figure S2, **Table S6**)
Genes (9): HOXA1, HOXA10, HOXA11, HOXA2, HOXA3, HOXA4, HOXA5, HOXA6, HOXA7

Column: NIHMS763110-supplement-8.xls-Sheet1-Unnamed_6
Caption: region at 2q32 (#52); and the fourth involved a STAG2-LMO2 fusion (#96) (Table 1, **S3**)
Genes (20): ADGRG7, AFDN, AHI1, AK8, AZIN1, CASK, CCDC91, CEP164, DDX3X, EHMT1, INSC, LNP1, MLLT10, NDUFS6, PICALM, PTPRO, RNF126, RPP30, SPRY2, STKLD1

Column: NIHMS763110-supplement-10.xls-HOXA_Cluster_Gene_List-Unnamed_1
Caption: that were characterized by increased expression of HOXA genes (FDR ≤ 0.05) (Figure S2, **Table S5**)
Genes (10): HOXA1, HOXA10, HOXA11, HOXA13, HOXA2, HOXA3, HOXA4, HOXA5, HOXA6, HOXA7
